Paper: PMC4317170
Source: Rummagene, which extracts columns of genes from supplementary tables. Genes are given as human symbols even where the study used another organism, and not in the table's order.

Column: supp_gr.178855.114_Supplemental_Data.xlsx-Significant_Modules-Supplementary_Table_1
Caption: Supplemental Material
Genes (80): ABI2 ABL1 AGO1 ARID1B BCL11A CASK CCAR2 CHD1 CHD8 COPS2 CREB1 CREBBP CTNNB1 CUL1 CUL3 DCP1A DDB1 DHX9 DLL1 DVL2 DYRK1A EP300 EPHB2 GORASP2 GPS1 GTF2IRD1 HDAC2 HDAC9 HSPA4 JUP KAT5 KMT2C MAP3K1 MDM2 MECP2 MYC NCKAP1 NCOR1 PBRM1 PIAS1 PIK3R2 PPM1D PSMA7 RAB2A RB1 RBBP5 RUVBL1 SETD5 SF3B1 SFPQ SIN3A SIRT1 SKIL SMAD2 SMAD4 SMARCB1 SMARCC1 SMARCC2 SMC3 SNW1 SREBF2 STAG1 SUMO2 SUPT16H TBR1 TCF3 TCF4 TOP1 TRAF2 TRRAP TUBA1A UBE2I UBTF UIMC1 USF1 VCP WDR5 YY1 ZMYM2 ZMYND11

Column: supp_gr.178855.114_Supplemental_Data.xlsx-Significant_Modules-Unnamed_1
Caption: Supplemental Material
Genes (24): CALM1 CNKSR2 DLG2 DLG3 DLG4 DLGAP1 DUSP3 GRIN2A GRIN2B HTR2A KCNB1 KCNH1 KCNMA1 MAP1A MAPK1 PRKCB RIMS1 RPS6KA3 SHANK2 STX1A STXBP1 SV2B SYNGAP1 SYT1

Column: supp_gr.178855.114_Supplemental_Data.xlsx-Significant_Modules-Unnamed_2
Caption: Supplemental Material
Genes (90): ABI2 AGO1 AGO2 ARIH1 BCL11A BMI1 CCAR2 CHD1 CHD3 CHMP1A CNOT1 CNOT3 CNOT4 CNOT6 CREBBP CSDE1 CSNK2A1 CSTF2T CTBP1 DAG1 DDX3X DHX9 DICER1 EIF3B EIF3F EIF3G EIF3I EIF4A1 EIF4E ELAVL1 FYN GSE1 GTF3C1 H3-3A HNRNPA2B1 HNRNPD HNRNPF HNRNPH1 HNRNPK HNRNPUL1 KDM1A KHDRBS1 NCBP1 NCKAP1 NFIA NOLC1 PAIP1 PIK3R2 POLR2A PPP2R1A PPP2R5D PRMT1 PSMC2 PSMD2 PTEN RBM10 RBM4 RELA SET SETBP1 SF1 SF3A2 SF3B4 SIRT1 SMAD4 SRC SREBF2 SREK1 SSRP1 SUPT16H SYNCRIP THAP1 TOP1 TOPORS U2AF2 UBA1 UBC UBE2D2 UBE2E3 UBE2I UBE2L3 UBE3C UBQLN4 UBTF VPS4A WHR1 XPO5 YWHAG ZMYM2 ZNF451

Column: supp_gr.178855.114_Supplemental_Data.xlsx-Significant_Modules-Unnamed_3
Caption: Supplemental Material
Genes (68): ABL1 ARID1B ARIH1 BCL11A CASK CCNT1 CHD8 CNOT1 CNOT3 CNOT4 CNOT6 CREB1 CREBBP CSNK2A1 CTCF CTNNB1 CUL1 DVL2 DYRK1A EIF3B EIF3F EIF3G EIF4A1 EP300 EPB41 GORASP2 HDAC2 MAP3K1 MDM2 MECP2 MYC NCOR1 NFIA PPM1D PSMA7 PTEN RAB2A RB1 RBBP5 RBL2 SETD5 SIRT1 SKIL SMAD2 SMARCB1 SMARCC2 SMC3 SNW1 SP1 SREBF2 STAG1 SUMO2 SUPT16H TBL1XR1 TBR1 TCF4 TRAF2 TRIP12 TUBA1A UBE2E3 UBE2L3 UBTF UIMC1 USP7 WDR48 YWHAE YWHAQ YY1

Column: supp_gr.178855.114_Supplemental_Data.xlsx-Significant_Modules-Unnamed_4
Caption: Supplemental Material
Genes (19): CALM1 CAMK2A CNKSR2 DLG3 DLG4 DLGAP1 GABRB2 GABRG2 GDA GRIN1 GRIN2A GRIN2B KCNB1 KCNH1 PRKCB STX1A STXBP1 SYNGAP1 SYT1

Column: supp_gr.178855.114_Supplemental_Data.xlsx-Significant_Modules-Unnamed_5
Caption: Supplemental Material
Genes (77): ABI2 ABL1 ACTL6A AKT1 CCAR2 CHD1 CHD3 CHD8 CREB1 CSTF2T CTNNB1 CUL3 CUL5 DAG1 DCUN1D1 DHX9 DLL1 DYRK1A EP300 EP400 EPHB2 FYN GSE1 GTF2I GTF2IRD1 GTF3C1 HDAC2 HDAC9 HNRNPD HNRNPF HNRNPUL1 HSPA4 JUP KDM1A KMT2A KMT2C MDM2 MYC NCKAP1 NCOA3 NCOR1 PBRM1 PIAS1 PIK3R2 PSEN1 PSMC2 RAN RIC8A RUVBL1 SF1 SF3A2 SFPQ SIN3A SIRT1 SKIL SMAD2 SMAD4 SNW1 SRC SUMO2 TCF3 TOPORS TP53 TRRAP TSC2 TUBA1A UBC UBE2I UBQLN1 UIMC1 USF1 VCP VPS4A WDR5 XPO5 YY1 ZMYND11

Column: supp_gr.178855.114_Supplemental_Data.xlsx-Significant_Modules-Unnamed_6
Caption: Supplemental Material
Genes (36): AMPH AP2A2 APBA2 APP CAMK2A CLTC COA8 DLG4 DNAJC6 DNM1 GABRB2 GABRG2 GRIN1 GSK3A HTT KCNB1 KCNV1 MAPK8IP1 MAPK8IP2 MAPK8IP3 PACSIN1 PRKCB PRKCG SNAP25 SNCA SNPH STX1A STX1B STXBP1 SYN1 SYP SYT1 VAMP2 VAPB YWHAG YWHAH

Column: supp_gr.178855.114_Supplemental_Data.xlsx-Significant_Modules-Unnamed_7
Caption: Supplemental Material
Genes (51): AKT1 ARK2N AXIN1 CSNK1E CSNK2A1 CTTNBP2NL CUL3 DAXX DCUN1D1 DVL2 DVL3 EP300 FASN GABRB3 GRB2 HNRNPK HSF2 KAT5 KHDRBS1 KLHL11 KMT2A MDM2 MYC NCOA3 NEDD4L NPM1 PLXNA1 PPP2CA PPP2R1A PRKAR2A PRKX PTEN RALGPS1 RELA RUVBL1 RUVBL2 SAFB SAFB2 SMAD2 SMAD4 SMURF1 SREK1 SUMO1 SUMO2 TAF1 THOC2 TRRAP UBE2I USF1 WDR5 YY1

Column: supp_gr.178855.114_Supplemental_Data.xlsx-Significant_Modules-Unnamed_8
Caption: Supplemental Material
Genes (52): AKT1 ARID2 ATG12 ATG5 BMI1 CAND1 CBX5 CBX8 COPS2 CSNK2A1 CTBP1 CTNNB1 CUL1 CUL3 DCUN1D1 DNMT1 DTX1 EFTUD2 EP300 EPB41 HSPA8 HUWE1 ITSN1 LRIF1 MAPK14 MAPK8 MDM2 MYC NCOA3 NIPBL NUP153 PHC2 PSMD2 PSPC1 RB1 RBBP5 RPL5 SAFB SAFB2 SIRT1 SMAD2 SMARCC2 SPAG9 SREK1 THRAP3 TPR UBC WIZ XPO7 YWHAQ YWHAZ ZMYND11

Column: supp_gr.178855.114_Supplemental_Data.xlsx-Significant_Modules-Unnamed_9
Caption: Supplemental Material
Genes (34): ATG12 ATG5 CLNS1A EPB41 ERG28 EZH2 GNB2 HNRNPD HNRNPK KHDRBS1 LSM3 PCBP1 PHF19 PPP1R8 PUF60 RNPS1 SAFB SAFB2 SF3A2 SIRT1 SNRPB SNRPD3 SNRPE SNRPF SRPK1 SRSF1 SRSF2 TFG TRA2B U2AF1 U2AF2 UPF2 WDR77 YTHDC1

Column: supp_gr.178855.114_Supplemental_Data.xlsx-Significant_Modules-Unnamed_10
Caption: Supplemental Material
Genes (26): ACTN1 AP2A2 BAIAP2 CAMK2A CNKSR2 DLG2 DLG4 DLGAP1 DNAJC6 DUSP3 GIT1 GRIN2A HTR2A HTT KCNJ4 KCNMA1 MAP1A MAP2K1 MAPK3 NCKIPSD PRKCD PTK2B SHANK1 SORBS2 SYN1 SYN2
